Source: Rummagene, which extracts columns of genes from supplementary tables. Genes are given as human symbols even where the study used another organism, and not in the table's order.

Genes (7): CHL1, NCAN, OMG, PAM, PEBP1, PTPRN2, SNCA
Column: fcaf078.nxml-Table_2-PC_1

Genes (8): AQP4, ARPP21, IGFBP2, NPTX1, NPTX2, SERPINA3, VCAM1, VGF
Column: fcaf078.nxml-Table_2-Unnamed_5

Genes (8): C9, CNP, KNG1, LRG1, SCG3, SERPINA3, TNR, TREM2
Column: fcaf078.nxml-Table_2-Unnamed_7

Paper: PMC11881062
